Paper: PMC8045757
Source: Rummagene, which extracts columns of genes from supplementary tables. Genes are given as human symbols even where the study used another organism, and not in the table's order.

Column: fonc-11-647273.nxml--Gene_Symbol
Caption: overall survival ( Figure 2E ). P value<0.05 was set as the cut-off value. **Table 2**  First reported immune microenvironment- related genes in OVANKRD22CD3DCD3GCOL26A1CRISPLD2ETV7GBP5GJB2KCNE4KRTDAPMAFAMZB1NKAIN1OR2I1PPLA2G2DPLPPR3PRB3S1PR4SLAMF7SLC35D3SLC38A8TESPA1TNFSF13BWFIKKN2
Genes (24): ANKRD22 CD3D CD3G COL26A1 CRISPLD2 ETV7 GBP5 GJB2 KCNE4 KRTDAP MAFA MZB1 NKAIN1 OR2I1 PLA2G2D PLPPR3 PRB3 S1PR4 SLAMF7 SLC35D3 SLC38A8 TESPA1 TNFSF13B WFIKKN2
